Source: Rummagene, which extracts columns of genes from supplementary tables. Genes are given as human symbols even where the study used another organism, and not in the table's order.

Genes (10): CYP1B1, DNMT3B, ESR2, IGF1R, INSR, NOTCH3, PRKAA1, PRKAA2, RXRA, TRAPPC1
Column: 42003_2025_8378_MOESM2_ESM.pdf-5-Unnamed_0

Genes (11): CREB1, CREM, DIO2, MEN1, NOTCH3, PIAS1, PRKAA1, PRKAA2, SLC16A2, SLCO1C1, TGFBR2
Column: 42003_2025_8378_MOESM2_ESM.pdf-6-Upstream

Genes (8): APH1A, DAPK1, EP300, PARP1, PLXND1, PRKCA, RASD1, TUBB3
Column: 42003_2025_8378_MOESM2_ESM.pdf-65-E

Genes (44): ARG2, ASPH, CDK5RAP3, CSNK1A1, DUSP6, E2F6, EIF2S2, FBXL5, FKBP5, FLRT3, GGA3, GNB5, GSTO1, HOMER3, INPP5F, ITGA7, ITPR1, KIT, LAMTOR2, LHX2, LSM11, MAN1A1, MBD2, MED10, MRPL20, MYLIP, NCAM1, NR3C1, PAPSS1, PARP1, PIK3R4, PLXNA1, POLE4, PRKAG2, PRKCB, RAB8B, RASD2, SIRPA, SLC39A14, SMAD3, SMS, TBL3, TUBB3, UPF2
Column: 42003_2025_8378_MOESM2_ESM.pdf-72-E

Genes (32): ABCD3, ADCY2, ARHGEF26, ARPC2, ARRB2, B2M, BMP3, CDH9, CEBPD, FCF1, ITGA7, KEAP1, KIT, NR3C1, OSBPL1A, PARP1, PCDH7, PLA2G6, PPP1R13B, PPP2R5E, PRKCA, PRKCD, RAB18, RASD1, RGS4, SDHD, SRP14, ST3GAL2, SYT12, TTR, WNT7B, YAF2
Column: 42003_2025_8378_MOESM2_ESM.pdf-78-E

Genes (38): ADCY1, ADD2, ADGRA1, APH1A, ARHGAP39, ARPC2, CACNB2, CACNG2, CALB1, DAGLA, DAPK1, DOC2B, DTNBP1, EPS15, FXYD6, GAP43, GRIN3A, HTR1A, KCNMB4, MARCKSL1, MDGA1, NEFM, NPY2R, NR3C1, NR3C2, NUMBL, PCDH17, PENK, PFN1, PLXND1, PPP1CC, PRKCA, PTN, SHISA6, SLC6A7, SLITRK1, SPARCL1, WLS
Column: 42003_2025_8378_MOESM2_ESM.pdf-89-A; 42003_2025_8378_MOESM2_ESM.pdf-89-Unnamed_3; 42003_2025_8378_MOESM2_ESM.pdf-89-B

Genes (60): ADCY1, ADORA1, ARPC2, ATP2B1, CABP1, CACNA1C, CACNA2D1, CACNG3, CADM1, CADM3, CADPS2, CAMK1, CAPZB, CDH9, CNKSR2, CNTN1, CPLX2, CSPG5, DAPK1, DTNBP1, EFNB3, EPHA7, ERC2, FLRT3, GABRA1, GABRB3, GAP43, GNB5, GRIA3, GRIK4, HCN1, HOMER3, ITPKA, ITPR1, LGI1, MAL2, MARCKS, NCAM1, NECAP1, NECTIN1, NR3C1, NR3C2, NSMF, PCDH17, PFN1, PLPPR4, PPFIA2, PPP1CC, PPP1R9B, PRKCA, PRKCB, PTPRD, PTPRO, RGS14, RPH3A, SCG2, SEPTIN6, SHISA6, SNPH, TUBB2B
Column: 42003_2025_8378_MOESM2_ESM.pdf-90-A; 42003_2025_8378_MOESM2_ESM.pdf-90-Unnamed_3; 42003_2025_8378_MOESM2_ESM.pdf-90-B

Genes (29): ARPC2, ASIC2, CADM3, CNKSR2, CNTN1, CNTNAP2, CPNE4, CPNE7, GNB5, KCNK1, KCNQ3, KCTD12, MDGA1, MRTFB, NECAB2, NEGR1, PCDH7, PLK2, PLXNA1, PPP1R9B, PTPRD, RGS14, SLIT2, SPOCK1, SRGAP3, STX7, SYT17, WIPF3, ZDHHC2
Column: 42003_2025_8378_MOESM2_ESM.pdf-91-A; 42003_2025_8378_MOESM2_ESM.pdf-91-Unnamed_3; 42003_2025_8378_MOESM2_ESM.pdf-91-B

Genes (34): ARPC2, ARRB2, ASAP1, CABP1, CDH9, DAGLA, DOC2A, ELAVL2, ELAVL4, EPHB1, FXYD6, GABRB1, GAP43, HOMER1, HOMER3, KCNA2, MAL2, MARCKS, MYO5B, NETO1, NR3C1, NR3C2, NSMF, PPFIA2, PRKCA, PRKCD, RAB18, RAB3C, RGS14, SEPTIN11, SLC18A2, SYT12, TANC1, TUBB2B
Column: 42003_2025_8378_MOESM2_ESM.pdf-92-A; 42003_2025_8378_MOESM2_ESM.pdf-92-Unnamed_3; 42003_2025_8378_MOESM2_ESM.pdf-92-B

Genes (50): ADCY1, AKAP9, BDNF, CABP1, CACNB2, CADM1, CADM3, CALB1, CDH11, CDH9, CPEB1, CTTNBP2, DGKB, DRD5, GABRA2, GABRA5, HOMER3, HPCA, KALRN, KCNC4, KCNJ3, LRRC4C, MAGI1, MARCKSL1, MYO5B, NEFL, NEFM, NET1, NPTX2, NR3C2, NTNG1, NTRK3, PCDH17, PENK, PLEKHA5, PLS3, PPFIA2, PRKCA, PTPRD, RIMBP2, RNF19A, SCG2, SH3GL2, SRC, SV2C, SYNGR1, TAMALIN, TNR, TUBB2B, UBA52
Column: 42003_2025_8378_MOESM2_ESM.pdf-93-A

Genes (50): ADCY1, AKAP9, BDNF, CABP1, CACNB2, CADM1, CADM3, CALB1, CDH11, CDH9, CPEB1, CTTNBP2, DGKB, DRD5, GABRA2, GABRA5, HOMER3, HPCA, KALRN, KCNC4, KCNJ3, LRRC4C, MAGI1, MARCKSL1, MYO5B, NEFL, NEFM, NPTX2, NR3C2, NTNG1, NTRK3, PCDH17, PENK, PLEKHA5, PLS3, PPFIA2, PRKCA, PTPRD, RIMBP2, RNF19A, SCG2, SH3GL2, SLC6A2, SRC, SV2C, SYNGR1, TAMALIN, TNR, TUBB2B, UBA52
Column: 42003_2025_8378_MOESM2_ESM.pdf-93-Unnamed_3; 42003_2025_8378_MOESM2_ESM.pdf-93-B

Genes (37): ARHGAP39, BCL11A, BDNF, BTBD9, CABP1, CDH9, CPEB1, DGKB, DROSHA, GABRA2, GAD1, GRM2, KCNAB2, LRRC4C, MAPK8, MYO5B, NEFL, NPTX2, NPY1R, NPY5R, NR3C2, NTNG1, PACSIN2, PPFIA2, PTPRD, RGS14, RHOB, RIMBP2, SCG2, SH3GL2, SRCIN1, STAU2, SYNGR1, TNR, UBA52, USP46, VPS29
Column: 42003_2025_8378_MOESM2_ESM.pdf-94-A; 42003_2025_8378_MOESM2_ESM.pdf-94-Unnamed_3; 42003_2025_8378_MOESM2_ESM.pdf-94-B

Paper: PMC12246475
